Gene lists read by software from the paper's tables and supplementary files (Rummagene). Names were converted to human gene symbols, whatever the organism studied; row order is not kept.

Genes (1217): ABCC2, ABCD2, ABHD12B, ABHD14A, ABITRAM, ABO, ABRAXAS1, ACAD11, ACCS, ACSBG1, ACTR6, ACYP1, ACYP2, ADAT3, ADGB, ADGRB2, ADH6, AGBL2, AGGF1, AGPAT4, AGR3, AHI1, AHSA1, AIFM2, AK7, AK8, AK9, AKAP14, AKAP9, AKNA, AKR7A2, ALDH3B1, ALKBH5, ALMS1, ALOX15, AMHR2, AMT, ANAPC5, ANK3, ANKFN1, ANKRD18A, ANKRD27, ANKRD37, ANKRD45, ANKRD53, ANKRD54, ANKS1A, ANKUB1, ANKZF1, AP4M1, APOBEC4, APOO, AQP1, ARHGAP18, ARL13B, ARL6, ARLN, ARMC2, ARMC3, ARMC9, ARMH1, ARRB1, ARSG, ASB9, ASTN2, ATF3, ATG9B, ATM, ATP2B1, ATP5MC2, ATP5MG, ATP6V1D, ATXN7L1, AZIN1, B9D1, B9D2, BAALC, BACC1, BAG2, BAIAP3, BASP1, BBIP1, BBOF1, BBS1, BBS12, BBS2, BBS4, BBS5, BBS9, BCAS3, BCDIN3D, BCO2, BEST4, BICDL2, BORCS7, BRD3OS, BRF1, BSCL2, BST1, BTBD1, BTBD3, BTC, BTG4, C10orf95, C11orf16, C11orf52, C12orf75, C16orf46, C16orf54, C16orf89, C19orf44, C1QTNF4, C1QTNF5, C1orf87, C20orf96, C21orf58, C22orf15, C22orf23, C2CD3, C2CD5, C2orf42, C2orf76, C5AR1, C5orf15, C6orf118, C6orf52, C7orf57, C8orf34, C9orf72, CABS1, CACNG6, CALCRL, CALM1, CALM2, CALML4, CAPN7, CAPS, CAPS2, CAPSL, CASC3, CAT, CATSPER2, CATSPERD, CATSPERE, CBY1, CC2D2A, CCDC121, CCDC13, CCDC138, CCDC146, CCDC148, CCDC15, CCDC17, CCDC170, CCDC171, CCDC181, CCDC184, CCDC190, CCDC191, CCDC24, CCDC30, CCDC32, CCDC33, CCDC34, CCDC39, CCDC40, CCDC60, CCDC66, CCDC78, CCDC89, CCL15, CCL28, CCN2, CCNA1, CCP110, CD19, CD200R1, CD302, CD34, CD38, CD4, CDC14A, CDH26, CDK14, CDK20, CDKL1, CDKN2AIP, CDS1, CEP104, CEP112, CEP120, CEP126, CEP128, CEP162, CEP19, CEP41, CEP43, CEP83, CEP97, CES4A, CES5A, CETN2, CFAP100, CFAP107, CFAP157, CFAP161, CFAP184, CFAP20, CFAP206, CFAP210, CFAP251, CFAP263, CFAP298, CFAP299, CFAP300, CFAP36, CFAP43, CFAP44, CFAP45, CFAP46, CFAP47, CFAP52, CFAP53, CFAP54, CFAP58, CFAP61, CFAP69, CFAP70, CFAP74, CFAP90, CFAP91, CFAP92, CFAP95, CHCHD1, CHIC2, CHMP4C, CHN1, CHODL, CHORDC1, CHRNA9, CHST5, CHST9, CHURC1, CIB1, CILK1, CIMAP1B, CIMAP3, CIMIP1, CIMIP2C, CIMIP5, CIMIP6, CIPC, CKB, CLDN16, CLDN23, CLDN3, CLDN9, CLGN, CLHC1, CLMN, CLTA, CLXN, CNGA4, CNIH2, CNOT10, CNOT11, CNTD1, CNTF, CNTRL, COG7, COL21A1, COPB1, COPB2, COPRS, COQ10A, COQ4, CORO2B, COX7C, CPLANE1, CPLANE2, CRACDL, CRIP1, CRISP3, CRISPLD1, CROCC, CRY1, CRY2, CSPP1, CSTPP1, CTBP2, CTNS, CTXN1, CUEDC1, CWC15, CXCL6, CXorf58, CYB561, CYB561A3, CYB5D1, CYB5R3, CYP2B6, CYP2C8, CYP4V2, CYSTM1, DACT2, DAD1, DAW1, DBNDD2, DCDC1, DCDC2, DDC, DDR1, DENND6B, DERL3, DET1, DEUP1, DHX40, DIAPH2, DIDO1, DIXDC1, DLEC1, DLGAP1, DMRT2, DNAAF1, DNAAF10, DNAAF11, DNAAF19, DNAAF3, DNAAF4, DNAAF5, DNAAF6, DNAAF8, DNAH1, DNAH10, DNAH12, DNAH3, DNAH5, DNAH7, DNAH9, DNAI1, DNAI2, DNAI3, DNAI4, DNAI7, DNAJA4, DNAJB13, DNAJB2, DNAL1, DNAL4, DNALI1, DND1, DNER, DNMBP, DNPH1, DOCK8, DORIP1, DPCD, DPY30, DRC1, DRC10, DRC12, DRC2, DRC3, DRC4, DRC7, DRC8, DRC9, DTD2, DTNA, DTNBP1, DTX3, DUSP14, DUSP18, DUSP19, DYDC1, DYDC2, DYNC1LI1, DYNC2H1, DYNC2I1, DYNC2I2, DYNC2LI1, DYNLL1, DYNLRB1, DYNLRB2, DYNLT1, DYNLT2B, DYNLT5, DYRK2, DZANK1, DZIP1, DZIP1L, DZIP3, ECRG4, EEF1AKMT1, EEF1AKMT2, EEF2K, EFCAB12, EFCAB6, EFCAB7, EFEMP1, EFHB, EFHC1, EFHC2, EFHD1, EFTUD2, EID2B, EID3, ELF1, ELL3, ELMOD1, EML1, EML5, ENDOG, ENKD1, ENKUR, ENOX2, ENPP4, ENPP5, EP300, EP400, EPB42, EPC1, EPHX1, EPPIN, EPS15, ERBB4, ERI3, ERICH3, ERP27, ESCO1, ESRRG, EXTL2, EZR, FAAH, FAIM, FAM13C, FAM149A, FAM161A, FAM216A, FAM216B, FAM221A, FAM81A, FAM81B, FAM8A1, FANCC, FANCF, FANCL, FANK1, FARP1, FAXDC2, FBXL13, FBXL2, FBXO11, FBXO15, FBXW9, FDXR, FGF9, FHAD1, FIBP, FILIP1, FKRP, FLACC1, FLVCR1, FMN2, FNDC11, FOCAD, FOLR1, FOXF2, FOXJ1, FOXP2, FRAS1, FSD1L, FUZ, FXYD4, FZD8, GABARAPL2, GALK2, GALNS, GAR1, GAS2L2, GAS7, GBP5, GCA, GCDH, GDF1, GET1, GJA4, GLB1L, GLB1L2, GLRB, GLT8D1, GMPPB, GNMT, GOLPH3L, GON7, GORASP1, GPR146, GPR162, GPRASP3, GRAMD2A, GRIN2A, GRM7, GSDMD, GSS, GTF2H2, H1-2, H2AC8, H2AZ2, HACD4, HAGHL, HAP1, HBB, HDAC2, HDHD5, HELQ, HES6, HEY1, HIPK1, HLA-DPB1, HLA-DQA1, HLTF, HMGN5, HNRNPF, HNRNPK, HOATZ, HS3ST6, HSDL1, HSF2, HSP90AA1, HSPA2, HSPBP1, HSPH1, HYDIN, ICA1L, IDH2, IDNK, IFNAR2, IFT122, IFT140, IFT172, IFT22, IFT25, IFT38, IFT46, IFT52, IFT54, IFT56, IFT57, IFT70A, IFT74, IFT80, IFT81, IFT88, IFTAP, IGFBP5, IGFBPL1, IK, IKZF4, IKZF5, IL21, IL5RA, IL7, IMMP1L, INTS5, INTU, IQCB1, IQCE, IQCH, IQCK, IQUB, IRAK1BP1, IRF2BPL, IRX3, IRX5, ISCA1, ITGAL, ITGB2, JADE1, JAKMIP2, JHY, JMJD1C, JOSD2, KANSL1L, KATNAL2, KATNB1, KATNIP, KBTBD4, KCNB1, KCNE1, KCNH3, KCNRG, KDM1B, KDM3B, KDM4A, KIAA0319, KIAA1328, KIAA1549, KIAA1958, KICS2, KIF19, KIF21A, KIF27, KIF3A, KIF3B, KIF9, KLHDC9, KLHL13, KLHL32, KLHL41, KLHL6, KPNA3, KRIT1, KRTAP9-9, LAP3, LARP6, LCA5, LCA5L, LDLRAD4, LGSN, LIAT1, LIFR, LIMS1, LKAAEAR1, LMF1, LMLN, LMNTD1, LMOD1, LRGUK, LRP2BP, LRRC18, LRRC34, LRRC36, LRRC43, LRRC45, LRRC46, LRRC49, LRRC56, LRRC71, LRRC73, LRRIQ3, LRRN2, LRRN4CL, LRTOMT, LRWD1, LTC4S, LTK, LY6G5C, LY75, LYPD1, LYSMD2, LZTFL1, MAGEF1, MAGEH1, MAGI1, MAGI2, MAGIX, MAK, MANBAL, MAP1A, MAP3K13, MAP3K19, MAP3K3, MAP6, MAP9, MAPK15, MARCHF10, MARCHF4, MARVELD2, MAST1, MATCAP2, MAU2, MCAT, MDH1B, MEA1, MED1, MED11, MED25, MEF2A, MFAP4, MGP, MIA, MINDY4, MIPEP, MKS1, MKX, MLF1, MNS1, MOCS3, MORF4L1, MORN2, MORN3, MORN5, MRNIP, MROH9, MRPL41, MRPL48, MRPS9, MS4A8, MSH3, MSI2, MT3, MTERF1, MTF1, MUC12, MUSTN1, MYB, MYCBP, MYEF2, MYO5B, MZF1, NAA40, NAF1, NANOS1, NAT1, NAT14, NCALD, NCF2, NCOR1, NDFIP1, NDUFAB1, NDUFAF3, NDUFB3, NDUFS2, NEGR1, NEK1, NEK10, NEK11, NEK4, NEK7, NEUROD1, NFASC, NGEF, NHS, NIPSNAP2, NIPSNAP3B, NKD2, NLRC4, NME5, NME7, NMNAT2, NPHP1, NPHP4, NR1H4, NSUN7, NT5C2, NT5DC1, NUDC, NUDT13, NUDT14, NUP214, NUP62CL, OAZ1, ODAD1, ODAD2, ODAD3, ODAD4, ODF2, ODF2L, OGFOD2, OR5J2, ORAI1, ORAI2, ORMDL1, OSBP2, OSBPL6, OSCP1, OTUD3, OTUD4, P4HTM, PABPN1, PACRG, PACRGL, PAK1, PAN3, PAPOLA, PAPSS1, PARD6A, PARP1, PASK, PATL2, PCBP2, PCDHB16, PCDHGC4, PCM1, PCNX4, PCSK1N, PCYT1B, PCYT2, PDPK1, PECR, PEX11G, PEX26, PEX5, PFDN5, PGM2L1, PHF11, PHF7, PHTF1, PIERCE1, PIGP, PIH1D2, PIK3AP1, PKIG, PKN1, PLAAT2, PLAC8, PLAG1, PLCH1, PLEKHA3, PLEKHB1, PLEKHB2, PLPP5, PLPPR5, PLSCR1, PLSCR4, PM20D2, PMS1, PNMA1, POGLUT3, POLDIP3, POLE4, POLR1C, POLR2I, POLR3K, POMGNT2, PPID, PPIL6, PPM1E, PPOX, PPP1R11, PPP1R15A, PPP1R16A, PPP1R1A, PPP1R26, PPP1R36, PRDX3, PRDX5, PRF1, PRG2, PRICKLE2, PRM3, PRMT8, PROS1, PRPF38A, PRPS1, PRR29, PRR7, PRUNE2, PSEN2, PSENEN, PSIP1, PSMC3, PSMD10, PSMF1, PTGER2, PTGES3, PTGR3, PTH2R, PTRHD1, PUM2, PURA, PYCR2, PYCR3, RAB36, RADX, RARRES2, RB1CC1, RBAK, RBKS, RBL2, RBM24, RBM27, RBM38, RDH14, REEP1, RFX2, RFX3, RGS22, RHEBL1, RHOBTB1, RHPN2, RIBC1, RIBC2, RIIAD1, RIN2, RIPOR2, RITA1, RLN1, RLN2, RMI1, RNASE4, RNF138, RNF14, RNF175, RNF32, RNFT1, ROPN1L, RP1, RP1L1, RPAP3, RPF1, RPGR, RPGRIP1L, RPP38, RPS24, RRAD, RRAGA, RSPH1, RSPH14, RSPH3, RSPH4A, RSPH9, RTN3, RTP4, RUNDC3B, RUNX1T1, RUVBL1, RUVBL2, SAMD15, SAMHD1, SANBR, SAXO2, SAXO6, SCGB2A1, SCN4B, SCYL3, SEC14L3, SEC14L4, SECISBP2L, SERPINA6, SERPINB10, SERPINB11, SERPINI2, SFMBT1, SFXN3, SGK3, SH3GL3, SHQ1, SHROOM3, SIGIRR, SINHCAF, SIX1, SIX4, SLAIN2, SLC10A1, SLC1A2, SLC22A4, SLC23A1, SLC24A1, SLC25A14, SLC25A36, SLC26A1, SLC26A7, SLC28A2, SLC29A3, SLC32A1, SLC35A2, SLC35E3, SLC38A6, SLC41A1, SLC46A1, SLC6A1, SLC7A2, SLFN13, SLIT2, SMAD4, SMARCA5, SMARCB1, SMIM19, SNAPC4, SNRNP25, SNX13, SNX14, SOAT1, SOD1, SPA17, SPACA9, SPAG1, SPAG16, SPAG17, SPAG6, SPAG8, SPARCL1, SPATA17, SPATA18, SPATA33, SPATA4, SPATA6, SPATA7, SPATS1, SPCS1, SPEF1, SPEF2, SPESP1, SPMIP6, SPON2, SPOPL, SPPL2B, SRD5A2, SREK1, SRGAP3, SRI, SRSF7, SSB, SSBP4, ST6GALNAC6, ST8SIA1, ST8SIA4, STAR, STARD9, STAU2, STIMATE, STK33, STK36, STK40, STOML3, STOX1, STX2, STYXL1, SUN1, SUZ12, SVEP1, SYCP2, SYNE1, SYNPO2, SYTL3, TAF6, TASP1, TBC1D19, TBCEL, TBL2, TBPL1, TBX22, TCEAL1, TCF7, TCFL5, TCP1, TCP11, TCTN1, TEK, TEKT1, TEKT2, TENT4B, TESMIN, TEX26, THADA, THAP1, THAP10, THNSL1, THRAP3, TIGD4, TIMP4, TIPE1, TLR4, TMCO6, TMEM106C, TMEM115, TMEM121, TMEM138, TMEM14B, TMEM17, TMEM170A, TMEM190, TMEM209, TMEM243, TMEM254, TMEM258, TMEM47, TMF1, TMPRSS3, TNFRSF19, TNNC2, TNNT3, TOGARAM1, TOGARAM2, TOP2B, TP53AIP1, TP53BP1, TPP2, TPPP3, TRAPPC8, TRDMT1, TREX2, TRIM13, TRIM2, TRIM32, TRIM37, TRIM44, TRIM52, TRIM55, TRIQK, TRIT1, TRMT1L, TSGA10, TSLIG3C, TSNAXIP1, TSPAN15, TSPAN2, TSPAN8, TSPOAP1, TTC16, TTC21A, TTC23L, TTC29, TTC3, TTC32, TTC8, TTLL10, TTLL6, TTLL9, TUBA1A, TUBA4B, TUBE1, TUFM, TULP3, TUSC2, TXLNB, TXNRD1, TXNRD2, TYW2, UAP1, UBE2D4, UBN1, UBR5, UBR7, UBXN10, UBXN11, UFC1, UGDH, UGT2A1, ULK4, UMODL1, UNC119B, UNC5C, UNK, UPF2, UPF3A, USP13, USP16, USP2, USP21, USP51, USP7, UTP23, UTP25, VCF2, VDAC3, VEZF1, VN1R3, VPS25, VRK3, VWA3A, VWA3B, WDFY4, WDPCP, WDR13, WDR17, WDR19, WDR31, WDR46, WDR49, WDR54, WDR73, WDTC1, WHRN, WNT5B, WRAP53, WWTR1, XK, XRRA1, ZBBX, ZBED8, ZBTB10, ZC2HC1A, ZC2HC1C, ZCWPW1, ZDHHC1, ZDHHC11, ZFP14, ZFP3, ZFP90, ZMAT5, ZMYM4, ZMYND10, ZMYND12, ZNF106, ZNF148, ZNF19, ZNF20, ZNF214, ZNF227, ZNF233, ZNF285, ZNF3, ZNF347, ZNF396, ZNF440, ZNF441, ZNF446, ZNF474, ZNF512, ZNF514, ZNF529, ZNF559, ZNF565, ZNF599, ZNF627, ZNF639, ZNF653, ZNF688, ZNF711, ZNF763, ZNF785, ZNF800, ZNHIT2, ZSCAN18, ZSCAN5A
Column: pone.0035618.s003.xls-10_GSE5264_Airways-Symbol

Genes (637): ABCC6, ABHD3, ABITRAM, ACAD11, ACSBG1, ACYP1, ADAM22, ADCY2, ADCYAP1R1, ADGB, ADH6, AGBL2, AGPAT4, AGR3, AHCYL1, AK7, AK8, AK9, AKAP14, AKAP7, ALDH3B1, ALMS1, ALPG, ALPP, AMZ2, ANKFN1, ANKUB1, ANXA1, ANXA8L1, AP3M2, APOBEC4, APTX, ARHGAP18, ARHGAP32, ARL6, ARMC2, ARMC3, ASTN2, ATP6V0E2, ATP6V1D, ATP6V1H, B9D1, B9D2, BAIAP2, BBOF1, BBOX1, BBS5, BBS9, BCO2, BEST4, BSCL2, BTC, C11orf16, C12orf75, C16orf46, C1orf87, C21orf58, C22orf15, C22orf23, C2CD3, C6, C6orf118, C6orf52, C7orf57, C8orf34, CADM1, CALM1, CALML4, CAPS, CAPS2, CAPSL, CASQ2, CAT, CATSPERD, CC2D2A, CCDC146, CCDC17, CCDC170, CCDC198, CCDC24, CCDC28A, CCDC30, CCDC34, CCDC39, CCDC40, CCDC78, CCDC81, CCL15, CCNA1, CCNO, CCP110, CDC20B, CDCP1, CDK20, CDK5RAP2, CDKN1A, CDS1, CEP126, CEP162, CEP41, CEP70, CEP83, CEP97, CETN2, CFAP100, CFAP107, CFAP157, CFAP161, CFAP184, CFAP206, CFAP210, CFAP251, CFAP263, CFAP298, CFAP299, CFAP300, CFAP36, CFAP43, CFAP45, CFAP46, CFAP47, CFAP52, CFAP53, CFAP58, CFAP69, CFAP70, CFAP74, CFAP90, CFAP91, CFAP95, CHMP4C, CHN2, CHST5, CHST6, CHST9, CIB1, CIMAP1B, CIMAP3, CIMIP1, CIMIP2C, CIMIP6, CIPC, CLBA1, CLDN7, CLGN, CLIC5, CLIC6, CLMN, CLXN, CMTM6, CNGA4, CNOT1, CNTN3, COPS5, CRACDL, CRCT1, CROCC, CSGALNACT1, CSPP1, CTH, CYB561, CYB5D1, CYB5R1, CYP2C8, CYP4B1, CYSTM1, DAPP1, DAW1, DCDC1, DCDC2, DENND6B, DEUP1, DIAPH2, DIRAS2, DLEC1, DNAAF1, DNAAF10, DNAAF11, DNAAF3, DNAAF4, DNAAF6, DNAH10, DNAH11, DNAH12, DNAH3, DNAH5, DNAH7, DNAH9, DNAI1, DNAI2, DNAI3, DNAI4, DNAI7, DNAJA4, DNAJB13, DNALI1, DNM3, DPCD, DPY30, DRC1, DRC10, DRC11, DRC12, DRC2, DRC3, DRC4, DRC7, DRC8, DRC9, DTNA, DUOX1, DUSP18, DUSP19, DYDC1, DYDC2, DYNLRB2, DYNLT2B, DZIP1L, DZIP3, EFCAB12, EFCAB6, EFHB, EFHC1, EFHC2, ELL3, ENKUR, ENPP4, EPB41L4B, ERFE, ERICH3, ERICH5, ESRRG, EZR, F11R, FABP6, FAIM, FAM174A, FAM216B, FAM221A, FAM227B, FAM81B, FANK1, FARS2, FBXO15, FBXO16, FGFR3, FHAD1, FLACC1, FMO3, FOXJ1, FRMPD2, FSD1L, FUZ, FXYD3, FZD6, GALM, GALNT3, GBA3, GCC2, GCLM, GDA, GET1, GFM2, GJA8, GLB1L, GLT8D1, GLYATL2, GMPR, GON7, GRAMD2A, GRM3, GRM5, GSR, GSTK1, H1-2, H2AC18, H2AC6, H2BC12, H2BC21, H2BC5, HACD4, HES5, HES6, HEXIM2, HGD, HHATL, HID1, HIPK1, HKDC1, HLTF, HMGCL, HOATZ, HOMER2, HOXB5, HOXB6, HOXC4, HSBP1, HSP90AA1, IARS2, IDNK, IFI27, IFT122, IFT172, IFT25, IFT38, IFT43, IFT46, IFT52, IFT54, IFT56, IFT57, IFT70A, IFT80, IFT88, IFTAP, IK, IL33, IL5RA, INTS10, IQCE, IQCH, IQCK, IQUB, IRF6, JAG1, JAG2, JHY, KATNIP, KCNE1, KCNK9, KCNMB2, KCNRG, KIAA0319, KIAA0753, KIAA1210, KIF21A, KIF3B, KIF6, KIF9, KLB, KLC3, KLHDC9, KLHL32, KLHL6, KLK1, KLK6, KRT5, LAMA3, LCA5L, LIMCH1, LPAR3, LRG1, LRGUK, LRP11, LRP2BP, LRRC18, LRRC23, LRRC27, LRRC34, LRRC36, LRRC43, LRRC46, LRRC56, LRRC71, LRRC8D, LRRIQ1, LRRIQ3, LRTOMT, LYPD3, LZTFL1, MACIR, MAK, MAP3K19, MAP9, MARCHF10, MATCAP2, MB, MBP, MCAT, MCM9, MCOLN2, MDH1, MDH1B, MINDY4, MIPEP, MKS1, MKX, MLF1, MMEL1, MNS1, MORN2, MORN5, MOSPD1, MPPED2, MROH9, MRPL48, MS4A8, MSI2, MTX2, MUC1, MUC12, MUC13, MUSTN1, MYB, MYBPH, MYCBP, MYCBPAP, MYCL, MYH14, MYO5B, NDUFB5, NEK10, NEK11, NGEF, NIPSNAP2, NME5, NME7, NPHP1, NPRL3, NQO1, NRDC, NUDT15, NUP62CL, NXF3, OCA2, ODAD1, ODAD2, ODAD3, ODAD4, OSCAR, OSCP1, OSGIN1, OXGR1, PACRG, PACRGL, PAK1, PASK, PCCA, PCM1, PCYT1B, PDCD6, PDCD6IP, PDSS2, PECR, PERP, PIERCE1, PIH1D2, PIR, PLAAT1, PLAAT2, PLAC8, PLCB4, PLCG2, PLCH1, PLEKHS1, PLS1, PMM1, PODXL, PPIL6, PPM1E, PPP1R14C, PPP1R36, PRDX1, PRR29, PRRG4, PSENEN, PTGES3, PTGS1, PTPRT, PYCR2, RAB20, RAB36, RAD54B, RASSF6, RBKS, RBM20, RBM38, RCAN3, REEP1, REPS2, RFX2, RFX3, RGS22, RHOV, RHOXF1, RIBC1, RIBC2, RIIAD1, RLN2, RNASET2, RNF183, RNF32, RNF8, ROPN1L, RPGR, RPP38, RSPH1, RSPH14, RSPH4A, RSPH9, RTN1, SAMD15, SAMHD1, SAT1, SAXO2, SEC14L1, SELENOH, SERPINA6, SERPINI2, SFTA2, SGMS2, SIAH3, SLAIN1, SLC12A2, SLC16A5, SLC17A8, SLC23A1, SLC27A2, SLC31A2, SLC35D2, SLC44A4, SLC45A4, SLC46A1, SLC67A1, SLC9C2, SLITRK6, SMAP2, SMARCAL1, SMPD2, SMYD3, SNAP91, SNX14, SOD1, SOWAHA, SPA17, SPAG1, SPAG16, SPAG17, SPAG8, SPATA17, SPATA18, SPATA4, SPATA6, SPATS1, SPEF1, SPEF2, SPMIP3, SPMIP6, SRD5A2, SRGAP3, SRRM4, ST6GALNAC1, STAG3, STAU1, STK33, STOML3, STON2, STOX1, STPG1, STRBP, STXBP4, STYXL1, SYT16, SYTL1, SYTL3, TAX1BP1, TCEANC2, TCTN1, TDRD5, TEKT1, TEKT2, TEKT3, TEX9, TGM3, TIPE1, TJP2, TM9SF2, TMC4, TMED6, TMEM107, TMEM139, TMEM17, TMEM190, TMEM218, TMEM254, TMEM53, TMX4, TNNC1, TOGARAM1, TOGARAM2, TP53AIP1, TP73, TPPP3, TRIM55, TSGA10, TSNAXIP1, TSPAN1, TTC21A, TTC21B, TTC23, TTC23L, TTC29, TTLL10, TTLL7, TUBA4B, UBB, UBE2D2, UBXN10, UFC1, UGT2B17, UMODL1, UNC119B, USP54, VAMP8, VCF2, VDAC3, VEPH1, VPS35, VWA3A, VWA3B, WDPCP, WDR45B, WDR49, WDR54, WDR93, XK, YWHAH, ZBBX, ZC2HC1C, ZDHHC11, ZFHX2, ZFP3, ZMYND10, ZMYND12, ZNF132, ZNF440, ZNF474
Column: pone.0035618.s003.xls-11_GSE12446_Reprod-Symbol

Genes (479): ABCA13, ABCD2, ACVR1, ACYP1, ADGB, ADGRF4, ADH6, ADPRS, AFAP1L1, AGBL2, AGR3, AK1, AK9, AKAP14, AKR1C3, ANKFN1, ANKRD54, ANKRD6, ANXA13, APBB1, APOBEC3C, APOBEC4, AQP4, ARHGAP18, ARHGAP32, ARHGEF4, ARL3, ARL6, ARMC2, ARMC3, AZGP1, BCL7A, BCO2, BKGD, BRCA1, BTNL9, C12orf56, C16orf46, C1orf115, C20orf96, C21orf58, C2CD2L, C4orf33, C5orf15, C6, C7orf57, C8orf34, CACNA1B, CALM1, CALM2, CAPS, CAPSL, CASP8, CAT, CATSPERD, CCBE1, CCDC13, CCDC146, CCDC17, CCDC170, CCDC191, CCDC81, CCDC89, CCL18, CCND1, CDC16, CDNF, CDS1, CEP128, CEP290, CEP57L1, CEP83, CEP97, CES4A, CETN2, CFAP107, CFAP157, CFAP206, CFAP210, CFAP251, CFAP263, CFAP299, CFAP300, CFAP410, CFAP44, CFAP45, CFAP47, CFAP52, CFAP53, CFAP58, CFAP70, CFAP90, CFAP95, CHST5, CHST9, CIMAP3, CIMIP1, CLGN, CLXN, CNNM4, COL21A1, COMMD1, COPRS, CORO2B, CPEB1, CPEB3, CROCC, CRTAC1, CSPP1, CST6, CSTF2T, CXXC4, CYB5D1, CYP39A1, CYP4X1, DAW1, DCDC2, DCDC2B, DDAH1, DENND6B, DNAAF1, DNAAF6, DNAH1, DNAH12, DNAH7, DNAH9, DNAI2, DNAI3, DNAI4, DNAJB2, DPP6, DRC1, DRC10, DRC12, DRC2, DRC4, DRC9, DSP, DUSP14, DYDC1, DYDC2, DYNC2LI1, DYNLL1, DYNLRB2, DYNLT5, DZANK1, DZIP3, EFHB, EFHC1, ENAH, ENKUR, ENPP2, EPB41L1, EPB41L3, EPB41L4B, ERBB4, ERGIC3, ERICH3, ERICH5, ESPN, FAIM, FAM13A, FAM174A, FAM216B, FAM50B, FAM81B, FANK1, FBXO15, FBXO21, FBXW7, FILIP1, FLNB, FMN2, FMO4, FOXA1, FOXA2, FXYD7, FYB2, FZD6, GALM, GALNT10, GALNT3, GCLM, GET1, GGT6, GLB1L, GLB1L2, GLT8D1, GRIN2A, GSK3B, H2AC6, H2BC5, H3C6, HDAC1, HDDC3, HECW2, HES2, HMGN3, HOATZ, HOXC4, HSP90AA1, HSPA4L, HYDIN, ICAM2, IFIT2, IFT22, IFT25, IFT46, IFT70A, IFT74, IFT88, IFTAP, IGFBP7, IK, IL22RA1, IMP3, IQCH, IQCK, IRAK1BP1, ITFG1, ITGBL1, ITM2B, JHY, KATNIP, KBTBD7, KCNE1, KIAA0319, KIAA0825, KIF21A, KIF3B, KLC2, KLHDC10, KLHDC9, KLHL13, KLHL3, LCA5, LCA5L, LGR4, LMBRD1, LRBA, LRRC23, LRRC27, LRRC36, LRRC46, LRTOMT, LY75, LZTFL1, MAB21L4, MAL2, MAP1A, MAP6, MAP7D2, MBD3L1, MBOAT1, MCU, MDH1B, METRN, MFAP1, MGST3, MICAL3, MNS1, MOB1B, MORN5, MOSPD2, MS4A8, MTIF3, MTX2, MYB, MYCBP, MYCBPAP, MYO5B, NCALD, NDNF, NDP, NEDD4L, NEK11, NELL2, NGB, NIN, NIPSNAP2, NME5, NMNAT3, NOX1, NPNT, NSUN7, NUDC, NUDT17, NXF3, OARD1, OCA2, ODAD1, ODAD2, ODAD3, ODAD4, OLAH, OSBPL1A, OTX1, OVOL2, PACRG, PAN3, PAPSS1, PAQR7, PAQR8, PCYOX1L, PCYT2, PDE8A, PDZD4, PECR, PERP, PFKFB3, PHGDH, PIAS3, PIERCE1, PIPOX, PITPNA, PKIG, PLAAT2, PLCE1, PLCH1, PLD6, PLEKHB1, PNMA8A, PPFIBP2, PPIL6, PPM1E, PPP1R14C, PPP1R16A, PREPL, PRR29, PRUNE2, PSAT1, PSMD10, PSPH, PTGES3, PTPRT, QPRT, RAB6B, RBM20, RBP1, RIIAD1, RIPOR2, RMI1, RNLS, RP2, RPGRIP1L, RRAGD, RSPH1, RTN1, SAXO2, SAXO4, SAXO6, SCAMP4, SCCPDH, SCGB2A1, SCN4B, SCP2, SEC14L5, SECISBP2L, SELENBP1, SEMA4G, SHANK2, SHQ1, SHROOM3, SIAH3, SKAP1, SLC12A4, SLC22A4, SLC23A1, SLC27A2, SLC35A3, SLC6A13, SMARCA2, SMG5, SMG8, SMIM14, SMYD2, SOAT1, SOCS6, SOD3, SOWAHA, SOX13, SPA17, SPAG16, SPAG6, SPATA18, SPATA4, SPATA6, SPEF2, SPMIP6, SPTAN1, SRD5A2, SRGAP3, SRP14, STAC, STON2, STOX1, STRBP, SUDS3, SULT1C4, SUMF2, SUPT20H, SYTL1, SYTL3, TAT, TAX1BP1, TBCA, TBCEL, TCF7, TCTN1, TDO2, TEKT2, THYN1, TIAL1, TIGD4, TIGIT, TIPE1, TMEM14A, TMEM14B, TMEM163, TMEM17, TMEM254, TMEM45B, TMEM47, TMEM61, TMEM67, TMEM68, TMEM70, TOGARAM2, TPPP3, TPRG1, TRAPPC2L, TRMT1L, TRPC6, TSC2, TSGA10, TSNAXIP1, TSPAN6, TTC12, TTC16, TTC21A, TTC29, TTLL6, TUBA4B, TUBG2, TUSC3, TXN, UBXN10, UBXN11, UCP2, UFC1, ULK4, UNC119B, USP43, UTP14C, VCF2, VEPH1, VOPP1, VSTM2L, VWA3A, WDR49, WDR54, WDR76, WDR93, XK, XPO1, YEATS2, ZBBX, ZBED2, ZC2HC1C, ZFR2, ZG16B, ZHX1, ZKSCAN1, ZMYND10, ZMYND12, ZNF112, ZNF415, ZNF611, ZNF92
Column: pone.0035618.s003.xls-12_GSE10971_Reprod-Symbol

Genes (8): CCDC148, CCDC181, CDH26, HOXC4, LRRC49, NAT1, SIX1, SLC47A2
Column: pone.0035618.s011.xls-Differential_coexpression-Gene_symbol; pone.0035618.s011.xls-Tissue_specificity-Gene; pone.0035618.s011.xls-Protein_Atlas-Gene
Caption: and CDH26 – in airways, HOXC4 – in fallopian tubes (Table 6, see also **Table S11**)  Differential coexpression analysis between the tissues. (1) The “Differential coexpression” spread sheet contains only the differentially coexpressed genes. For each gene, the table specifies its membership (MM) in the ciliary module in each dataset. Module membership was calculated as Pearson correlation between expression profile of a gene and integrated expression profile of the ciliary module (see Methods, section “Expanding modules to the genome scale”). Green indicates that the gene belongs to the ciliary module in a given dataset. Genes that belong to the ciliary module and have MM value >0.75 were considered hubs in the respective dataset. For a given gene, statistical significance of MM difference between the tissues is described by ANOVA P-value. (2) The “Tissue specificity” spread sheet describes validation of the differentially coexpressed genes based on the GSE7307 dataset. The table shows expression levels of the genes in 10 “ependyma-positive” brain samples, 7 airway samples and 3 fallopian tube samples. For each gene, mean expression level in the tissues is provided. Tissue with the highest expression level of each gene is colored based on centrality status of the gene in this tissue. Specifically, green denotes that the gene represents a hub in this tissue's ciliary module, grey denotes that the gene represents a hub in a different tissue's ciliary module. For each gene up-regulated in the same tissue where the gene represents a ciliary hub, statistical significance of up-regulation is provided (Student's t-test P-value after a Benjamini-Hochberg correction). For genes supported as tissue-specific markers of ciliated cells, the underlying tissue specificity profile is visualized as a histogram. (3) The “Protein Atlas” spread sheet describes validation of the differentially coexpressed genes with immunostaining data. Human Protein Atlas contained data for 3 of the 8 differentially coexpressed genes. Since ependyma is absent from Protein Atlas, we compared the immunostaining data between airways (bronchus and nasopharynx) and fallopian tubes.(XLS)  Click here for additional data file

Paper: PMC3338421 (part 3 of 3)
